Source: Rummagene, which extracts columns of genes from supplementary tables. Genes are given as human symbols even where the study used another organism, and not in the table's order.

Genes (6): DIO3, LTA, DIO2, F2, LIAS, F3
Column: materials-12-02495.nxml--Orientation
Caption: Pmax, and the displacement at maximum load ΔPmax, are listed in Table 3 and **Table 4**  Characteristic SPT parameters Py, Pmax and ΔPmax for the SPT specimens with CIPTSD2D3D4LSE2E3LTF2F3Average:

Paper: PMC6695705
